Paper: PMC5049788
Source: Rummagene, which extracts columns of genes from supplementary tables. Genes are given as human symbols even where the study used another organism, and not in the table's order.

Column: pone.0164233.s005.xlsx-Table_S5-Gene
Caption: variants in 46 genes and confirmed shared variants of 18 genes (Fig 4 and **S5 Table**)  Variants of the Cancer Gene Census genes.This table is an output of ANNOVAR. Additional columns of “Sanger-seq” and “SangerResutls” were added. Done, Sanger-seq was performed; Undone, Sanger-seq was not performed; Shared, shared variant was confirmed; WT, wild type; Not confirmed, variant status was not confirmed.(XLSX)  Click here for additional data file
Genes (60): JAK1, SUZ12, TLX1, HIP1, WT1, CDX2, FGFR2, ATM, TFRC, NCOA1, CREBBP, SH3GL1, PTCH1, KNL1, GATA2, ETV5, POLE, ZBTB16, MUTYH, ATF1, ELL, NRG1, FGFR1, HOXD11, CLTCL1, TCF3, BRIP1, STAG2, NOTCH1, CLIP1, PDGFRA, NUP98, CIITA, SMARCA4, MSH2, ERCC4, KIT, FANCA, CDKN2A, NSD1, FGFR3, SMO, DNMT3A, TLX3, ARID1B, EZR, CLTC, FLT3, ATP1A1, HSP90AB1, MSH6, PALB2, CBFA2T3, PTPRC, STAT6, ETV6, SYK, RAD51B, SMARCE1, FANCE
